Source: Rummagene, which extracts columns of genes from supplementary tables. Genes are given as human symbols even where the study used another organism, and not in the table's order.

Genes (18): ASPM CDC6 CDCA8 DLGAP5 ETV7 H3C12 H3C14 H3C8 HESX1 IFI27 NCAPG PBK PHACTR4 POLQ STIL TNFRSF19 TOP2A TTK
Column: Table_2.xlsx-Sheet1-Unnamed_1

Genes (20): ASPM CDC6 CDCA8 DLGAP5 ETV7 H3C12 H3C14 H3C2 H3C3 H3C8 HESX1 IFI27 NCAPG PBK PHACTR4 POLQ STIL TNFRSF19 TOP2A TTK
Column: Table_2.xlsx-Sheet1-Unnamed_2

Genes (19): ADA2 ARHGEF2 AUTS2 BAIAP3 BUB1 EFNA5 FYN GIPC3 MSANTD2 NR4A3 PNPLA6 SDK2 SLC4A5 SPOCK2 SPON2 TBC1D22A TBL1X TMEM8B TPX2
Column: Table_3.xlsx-Sheet1-Unnamed_1; Table_3.xlsx-Sheet1-Unnamed_2

Genes (19): ACOXL ACSL6 AMZ2 ATP6V0E2 ATXN10 CYCS DIAPH1 GPN1 GSN HBB IBTK IKZF3 LNPK LONP1 MPRIP PSMD13 SCO2 SCYL1 TMF1
Column: Table_4.xlsx-Sheet1-Unnamed_1; Table_4.xlsx-Sheet1-Unnamed_2

Genes (19): AASDH CALCOCO2 EPB41 FGD4 IFNGR1 ITGAV KDSR LMBRD1 NCAM1 NR3C1 PASK PDE4B RAP1B RIPOR2 RPL15 SPOCK2 TMC8 TNRC6C WDR6
Column: Table_5.xlsx-Sheet1-Unnamed_1; Table_5.xlsx-Sheet1-Unnamed_2

Genes (10): BUB1 HBB HDLBP ITGAV NCBP2 PSAT1 RPL15 SCARB2 SPOCK2 TNFRSF17
Column: Table_7.xlsx-Sheet1-Unnamed_1

Paper: PMC10909935
